Source: Rummagene, which extracts columns of genes from supplementary tables. Genes are given as human symbols even where the study used another organism, and not in the table's order.

Genes (1109): AAK1, ABCF1, ABHD17A, ABI3, ACAA2, ACADVL, ACAT2, ACOT7, ACP1, ACTB, ACTG1, ACTL6A, ACTR1B, ACYP1, ADD3, ADGRE5, ADGRG1, ADI1, ADRM1, AKIP1, AKNA, AKR1C3, AKR7A2, ANAPC11, ANAPC15, ANAPC5, ANKRD36C, ANLN, ANP32A, ANP32B, ANP32E, ANXA6, AP1M1, APMAP, APOBEC3B, APOBEC3C, APOBEC3G, APOBEC3H, APOLD1, ARF5, ARF6, ARGLU1, ARHGAP11A, ARHGAP11B, ARHGAP30, ARHGDIA, ARHGDIB, ARHGEF1, ARL17A, ARL4C, ARL6IP1, ARL6IP4, ARL6IP6, ARMC1, ARPC2, ARPC5, ARPC5L, ARPP19, ASCL2, ASF1B, ASPM, ATAD2, ATAD5, ATF6B, ATG4D, ATP23, ATP2A3, ATP5F1B, ATP5F1D, ATP5IF1, ATP5MC3, ATP6V0E2, ATPAF1, AURKA, AURKB, B3GAT3, BACC1, BAG6, BANF1, BARD1, BAX, BAZ1B, BCL2L12, BCL7B, BCL7C, BDP1, BIN1, BIN2, BIRC5, BLOC1S1, BOLA3, BRCA1, BRCA2, BRD2, BRD3, BRD7, BRD8, BRD9, BSG, BTG3, BUB1, BUB1B, BUB3, BUD31, C12orf57, C12orf75, C1orf174, C1orf21, C1orf35, C21orf58, C4orf46, CACYBP, CALM1, CALM2, CALM3, CALR, CAP1, CAPN2, CAPZB, CARD11, CARHSP1, CASP8AP2, CBFB, CBR3, CBX1, CBX3, CBX5, CCAR1, CCDC102A, CCDC15, CCDC167, CCDC18, CCDC28B, CCDC34, CCDC82, CCL4L2, CCL5, CCNA2, CCNB1, CCNB2, CCND3, CCNF, CCNI, CCP110, CCSER2, CCT4, CCT5, CCT7, CD160, CD247, CD320, CD47, CD59, CD6, CD7, CD96, CD99, CDC20, CDC25B, CDC25C, CDC42SE1, CDC45, CDC6, CDC7, CDCA2, CDCA3, CDCA4, CDCA5, CDCA8, CDK1, CDK2, CDK2AP2, CDK4, CDK5RAP2, CDKN2A, CDKN2C, CDKN2D, CDKN3, CDT1, CEMIP2, CENPA, CENPE, CENPF, CENPH, CENPK, CENPM, CENPN, CENPP, CENPU, CENPW, CEP152, CEP295, CEP350, CEP55, CEP57, CEP78, CFAP20, CFL1, CGGBP1, CHAF1A, CHCHD2, CHCHD3, CHD3, CHEK1, CHMP1A, CHRAC1, CHST12, CHST2, CHTF18, CHTOP, CIP2A, CKAP2, CKAP2L, CKAP5, CKS1B, CKS2, CLIC1, CLSPN, CMC1, CMC2, CNOT9, CNTRL, COMTD1, COPS3, COPS8, COPS9, CORO1A, COX5A, COX6A1, COX6C, COX8A, CPAP, CPSF6, CRELD2, CRIP1, CRIPT, CSNK2B, CST7, CTBP1, CTBP2, CTCF, CTNNAL1, CTNNBIP1, CTPS1, CTSW, CX3CR1, CXCR3, CXCR4, CXXC5, CYB5B, CYC1, CYCS, DAPK3, DAZAP1, DBF4, DCAF7, DCK, DCP2, DCTN2, DCTN3, DCXR, DDB2, DDIT4, DDOST, DDX23, DDX39A, DDX46, DEF6, DEK, DENND2D, DEPDC1B, DGCR6L, DGKZ, DGUOK, DHFR, DHX36, DHX9, DIAPH1, DIAPH3, DLGAP5, DNAJC1, DNAJC9, DNMT1, DPM2, DPY30, DR1, DSCC1, DSN1, DTHD1, DTL, DTYMK, DUSP2, DUT, DYNC2I2, DYNLT2B, E2F1, E2F2, E2F4, E2F8, EBP, ECHS1, ECT2, EFHD2, EIF3F, EIF4A3, EIF4H, EIF5A, ELOVL1, ELOVL5, ELP5, EMC9, ENO1, ENSA, EOMES, ERH, ESCO2, ETFA, ETS1, EVL, EWSR1, EXOSC8, EZH2, EZR, F2R, F8A1, FAM111A, FAM111B, FAM32A, FAM50A, FANCD2, FANCG, FANCI, FBXO43, FBXO5, FBXW5, FCGR3A, FCRL6, FDPS, FDXR, FEN1, FGFBP2, FMNL1, FN3KRP, FNBP1, FOXM1, FRG1, GALM, GAPDH, GET3, GFI1, GFOD1, GGCT, GGH, GIMAP7, GINS2, GLO1, GLRX5, GMNN, GMPS, GNG2, GNLY, GOLGA7, GOLGB1, GPAA1, GPATCH8, GPSM2, GRK6, GTF3C5, GTSE1, GUK1, GUSB, GYPC, GZMA, GZMB, GZMH, H1-10, H1-2, H1-3, H1-4, H1-5, H2AC17, H2AC20, H2AX, H2AZ1, H2AZ2, H4C3, HAT1, HAUS1, HAUS4, HAUS8, HCFC1R1, HDAC1, HDDC2, HDGF, HELLS, HENMT1, HES6, HINT1, HINT2, HIRIP3, HJURP, HLA-A, HLA-B, HLA-C, HLA-E, HLA-F, HMGA1, HMGB1, HMGB2, HMGB3, HMGN1, HMGN2, HMGN3, HMGXB4, HMMR, HNRNPA0, HNRNPA1, HNRNPA2B1, HNRNPA3, HNRNPAB, HNRNPC, HNRNPD, HNRNPF, HNRNPK, HNRNPM, HNRNPR, HNRNPUL1, HOPX, HP1BP3, HPF1, HPRT1, HRAS, HSP90AA1, HSPA8, HTATSF1, ICAM2, ID2, IDH2, IDI1, IFI16, IFI27L1, IFI27L2, IFITM1, IFNG, IFT25, IGFBP7, IKBIP, IKZF3, IL2RB, IL2RG, IL32, ILF2, ILF3, ILKAP, IMMP1L, IMPDH2, ING2, INO80E, IQGAP2, IRF1, ITGAE, ITGAL, ITGB1BP1, ITGB2, ITGB3BP, ITGB7, ITM2A, JAK1, JPT1, KATNAL1, KGD4, KHDRBS1, KIF11, KIF14, KIF15, KIF18A, KIF20B, KIF22, KIF23, KIF2A, KIF2C, KIF4A, KIF5B, KIFC1, KIR2DL3, KIR2DL4, KLHDC3, KLRB1, KLRC1, KLRC3, KLRD1, KLRF1, KMT5A, KNL1, KNSTRN, KPNA2, KPNB1, KRT10, LAGE3, LAIR2, LARP7, LAT, LBH, LBR, LCK, LDHA, LIG1, LIME1, LMAN2, LMNB1, LMNB2, LPCAT1, LRR1, LRRC59, LSM1, LSM2, LSM3, LSM4, LSM5, LSM7, LSP1, LYAR, MACROH2A1, MAD2L1, MAD2L2, MAGOH, MAP2K2, MAP7D1, MAPRE1, MASTL, MAZ, MBP, MCM10, MCM2, MCM3, MCM4, MCM5, MCM6, MCM7, MCMBP, MCRIP1, MEA1, MEAF6, MED21, MED30, MED4, MELK, METTL9, MFGE8, MGME1, MICB, MIEN1, MIF, MIF4GD, MIS12, MIS18BP1, MKI67, MNAT1, MND1, MORF4L2, MPC2, MPST, MRPL10, MRPL18, MRPL23, MRPL34, MRPL51, MRPL57, MRPL9, MRPS11, MRPS26, MRPS6, MSN, MTCH2, MTFP1, MTRFR, MVD, MXD3, MYBL2, MYLIP, MYO1F, MYO1G, MYOM2, MZT1, MZT2A, MZT2B, NAA38, NABP2, NAP1L4, NASP, NCAPD2, NCAPD3, NCAPG, NCAPG2, NCAPH, NCAPH2, NCOR1, NCR3, NDC80, NDUFA12, NDUFA2, NDUFA6, NDUFA7, NDUFA9, NDUFB11, NDUFB2, NDUFB7, NDUFS6, NDUFS8, NDUFV1, NEDD1, NEK2, NELFCD, NFATC2, NFATC2IP, NHERF1, NINJ2, NKG7, NNT, NONO, NOP56, NRDC, NRM, NSD2, NSD3, NSL1, NTAN1, NUCB2, NUCKS1, NUCLEOLIN, NUDC, NUDT1, NUDT21, NUF2, NUMA1, NUP210, NUP50, NUSAP1, NUTF2, ODF2, OIP5, OPTN, ORC6, OSBPL5, OSGEP, P4HB, PA2G4, PAFAH1B1, PAFAH1B3, PAQR4, PARK7, PARPBP, PAXX, PBK, PBRM1, PCBP1, PCBP2, PCLAF, PCM1, PCMT1, PCNA, PCNP, PDAP1, PDCD5, PDIA3, PDIA6, PDS5B, PFN1, PGAM1, PGP, PHB1, PHB2, PHF19, PHF5A, PHF7, PIDD1, PIGC, PIGX, PIM1, PIMREG, PIN1, PITHD1, PITPNC1, PKMYT1, PLAAT4, PLAC8, PLEKHF1, PLEKHJ1, PLK1, PLK4, PLP2, PMAIP1, PMF1, PMVK, PNN, PNRC2, POC1A, POGLUT3, POLD1, POLD2, POLD3, POLDIP2, POLDIP3, POLE3, POLH, POLQ, POLR2A, POLR2G, POLR2H, POLR2J, POLR2K, POLR3GL, POLR3K, POP4, POP5, PPDPF, PPIA, PPIH, PPM1G, PPP1CA, PPP1R12A, PPP1R18, PPP1R7, PPP2R3C, PPP2R5C, PPP4C, PPP5C, PPP6R1, PRADC1, PRC1, PRDX2, PRF1, PRIM1, PRKCH, PRKDC, PRMT2, PRPF38B, PRPS1, PRPSAP1, PRR11, PRR5, PRRC2C, PRSS23, PSIP1, PSMA2, PSMA4, PSMA5, PSMB2, PSMB6, PSMB8, PSMB9, PSMC3, PSMC3IP, PSMC5, PSMD14, PSMD2, PSMD4, PSMD8, PSMD9, PSME2, PSMG2, PTBP1, PTGDR, PTGDS, PTGER2, PTGER4, PTGES3, PTMA, PTP4A2, PTPN12, PTPN4, PTPN7, PTPRCAP, PTTG1, PXMP2, PXN, PYCR2, PYHIN1, RAB27A, RAB29, RAB8A, RABL6, RAC2, RACGAP1, RAD1, RAD21, RAD51, RAD51AP1, RAD51C, RAD54L, RALBP1, RALY, RAN, RANBP1, RANGRF, RAP1B, RASA2, RASSF1, RASSF7, RAVER1, RBBP4, RBBP7, RBM25, RBM8A, RBMX, RCC1, RCC2, RCN2, RECQL, REEP4, RETREG2, RFC1, RFC2, RFC4, RFC5, RFWD3, RHEB, RHNO1, RHOBTB3, RIC8A, RMI2, RNASEH2A, RNASEH2B, RNASEH2C, RNF115, RNF126, RNF167, RNF168, RNF26, RNF4, RNF5, RNPS1, RO60, RORA, RPA1, RPA2, RPA3, RPL39L, RPS19BP1, RPS26, RPS27L, RPSA, RRAS2, RRM1, RRM2, RSBN1L, RTF1, RUNX3, RUVBL2, S1PR5, SAC3D1, SAE1, SAMD3, SAPCD2, SAR1A, SARNP, SASS6, SCGB1A1, SCGB3A1, SDF2L1, SDF4, SELENOT, SEPTIN1, SEPTIN6, SEPTIN7, SERBP1, SET, SF3A2, SF3B2, SF3B4, SF3B6, SFMBT1, SFPQ, SGO1, SGO2, SH2D1A, SH2D1B, SH2D2A, SH3BP1, SH3GLB2, SHCBP1, SHMT1, SIGIRR, SIPA1, SIVA1, SKA1, SKA2, SKA3, SKAP1, SLA, SLBP, SLC20A1, SLC25A3, SLC25A39, SLC25A5, SLC2A4RG, SLC38A2, SLF1, SLF2, SLFN13, SLTM, SMARCB1, SMARCE1, SMC1A, SMC2, SMC3, SMC4, SMC5, SMCHD1, SMG6, SMN1, SMS, SNRNP25, SNRNP27, SNRNP40, SNRNP70, SNRPA, SNRPA1, SNRPB, SNRPC, SNRPD1, SNRPD3, SNRPF, SNRPG, SNTB2, SNW1, SP100, SPAG5, SPC25, SPDL1, SPN, SPON2, SPPL2A, SPTBN1, SRP9, SRPK1, SRPK2, SRRM1, SRRT, SRSF1, SRSF10, SRSF11, SRSF2, SRSF3, SRSF4, SRSF7, SS18L2, SSBP3, SSBP4, SSNA1, SSR2, SSRP1, STARD3NL, STAT4, STIL, STK17A, STK26, STMN1, SUB1, SUCLG1, SUMO1, SUMO2, SUMO3, SUN2, SUPT16H, SUZ12, SYNE1, SYNE2, SYTL1, SYTL3, TACC3, TADA3, TAF15, TAGAP, TAP1, TBC1D10C, TBCB, TBX21, TCEA1, TCERG1, TCF19, TCP1, TDP1, TECR, TEDC1, TERF1, TESC, TEX30, TFDP1, TFDP2, THRAP3, TIMELESS, TINF2, TK1, TLE5, TM7SF3, TMA7, TMCO1, TMEM106C, TMEM107, TMEM109, TMEM14A, TMEM160, TMEM18, TMEM181, TMEM50A, TMEM71, TMEM97, TMIGD2, TMPO, TMSB15A, TMSB15B, TMUB1, TMX4, TOMM5, TOP2A, TOPBP1, TP53, TP53I13, TPGS2, TPI1, TPM3, TPR, TPRKB, TPX2, TRA2B, TRABD, TRAF2, TRAF3IP3, TRAPPC1, TRIB2, TRIM59, TRIOBP, TRIR, TROAP, TSC22D4, TSEN15, TSPAN5, TSTD1, TTC38, TTF1, TTF2, TUBA1B, TUBA1C, TUBA4A, TUBB, TUBB4B, TUBG1, TXK, TXNL4A, TYMS, U2AF1, UBA2, UBALD2, UBB, UBE2A, UBE2C, UBE2D2, UBE2E3, UBE2I, UBE2L3, UBE2N, UBE2S, UBE2T, UBN1, UBR7, UBXN2A, UCP2, UFD1, UHRF1, UQCC2, USP1, USP28, UTRN, VBP1, VDAC1, VDAC3, VRK1, WDR1, WDR54, WDR76, XCL1, XCL2, XPC, XRCC5, XRCC6, YBX1, YEATS4, YPEL1, YPEL3, YWHAH, YWHAQ, YWHAZ, YY1, ZAP70, ZC3H13, ZCCHC17, ZCRB1, ZDHHC12, ZFAND2B, ZFP36L2, ZNF207, ZNF22, ZNF32, ZNF367, ZNF410, ZNF428, ZWILCH, ZWINT
Column: NIHMS1624031-supplement-1624031_Supp_Tab4.xlsx-Cluster_42-Proliferating_NK_T
Caption: SCN7A and glutamate receptor GRIA1 suggest alveolar fibroblasts are excitable cells with glutamatergic input (**Supplementary Table 4**)

Genes (2346): AAAS, AAMDC, AASDH, ABCA3, ABCB10, ABCB8, ABHD11, ABHD12, ABHD14A, ABHD18, ABI3, ABRACL, ACAA2, ACAT2, ACBD6, ACD, ACOT4, ACOT7, ACOT8, ACOT9, ACTA2, ACTB, ACTMAP, ACYP1, ADCY3, ADCY7, ADGRA3, ADH5, ADI1, ADISSP, ADO, AGA, AGAP1, AGBL5, AGFG2, AGK, AGPAT3, AGTRAP, AHI1, AIG1, AIMP2, AIP, AK2, AK3, AK5, AKAP5, AKR1A1, AKR1B1, AKR1C3, AKR7A2, AKT1, AKTIP, ALDH7A1, ALDOC, ALG3, ALG5, ALG9, ALKBH7, ALMS1, ALOX5AP, ALYREF, AMOTL1, AMZ2, ANAPC11, ANKRD11, ANKRD36B, ANKRD36C, ANKRD54, ANKRD9, ANKS6, ANLN, ANP32B, ANP32E, AP1B1, AP2S1, AP3M2, AP3S1, AP5S1, APBA2, APMAP, APOBEC3B, APOBEC3C, APOBEC3F, APOBEC3G, APOBEC3H, APOL1, APOL2, APOO, APRT, APTX, ARCN1, AREG, ARF5, ARFIP2, ARHGDIB, ARHGEF37, ARHGEF39, ARHGEF9, ARL13B, ARL2, ARL3, ARL4A, ARL4C, ARMCX6, ARPC2, ARPC3, ARPC5L, ARSK, ARV1, ASB1, ASCC1, ASCL2, ASF1A, ASF1B, ASL, ASPM, ASRGL1, ATAD2, ATAD3A, ATAD5, ATG10, ATG12, ATG3, ATG4B, ATG4D, ATN1, ATP1B3, ATP5F1A, ATP5F1B, ATP5F1C, ATP5F1D, ATP5MC1, ATP5MC3, ATP5MJ, ATP5PB, ATP5PD, ATP6V0E1, ATP6V0E2, ATP6V1D, ATP6V1H, ATPAF1, ATRAID, AURKA, AURKAIP1, AURKB, AUTS2, AVPI1, B2M, B3GALT6, B4GALT1, B4GALT2, BAALC, BABAM1, BAG1, BAG2, BAG5, BANF1, BANP, BARD1, BAX, BAZ1B, BBC3, BBS4, BBX, BCAP29, BCAS2, BCAT2, BCKDK, BCL10, BCL2L12, BCL7B, BCLAF1, BCOR, BCS1L, BEX3, BEX5, BHLHE40, BICRA, BID, BIN3, BIRC5, BLOC1S3, BLTP3B, BLVRA, BLVRB, BNC2, BNIP1, BOLA1, BORCS6, BORCS7, BPGM, BPHL, BPNT1, BPNT2, BPTF, BRAP, BRCA1, BRCA2, BRCC3, BRD3, BRD3OS, BRD7, BRI3BP, BRK1, BRMS1, BSG, BST2, BTBD6, BTD, BTF3, BTG3, BUB1, BUB1B, BUB3, BUD31, BYSL, C11orf65, C12orf75, C12orf76, C15orf40, C16orf54, C17orf58, C17orf75, C18orf21, C19orf53, C1GALT1, C1orf122, C1orf174, C1orf21, C1orf35, C20orf96, C21orf58, C2orf76, C3orf38, C4orf33, C5orf24, C5orf34, C8orf33, C8orf88, C9orf40, CA5B, CABLES2, CACYBP, CAD, CALM1, CALM2, CALM3, CAMTA1, CAND1, CAPS2, CAPZB, CASP2, CASP4, CASP6, CASZ1, CATSPER1, CBLB, CBR1, CBR3, CBR4, CBX1, CBX2, CBX5, CBX6, CCDC12, CCDC124, CCDC127, CCDC137, CCDC15, CCDC152, CCDC167, CCDC28B, CCDC34, CCDC7, CCDC74A, CCDC77, CCDC83, CCL28, CCNA2, CCNB1, CCNB2, CCND3, CCNE1, CCNE2, CCNY, CCP110, CCT2, CCT3, CCT5, CCT6A, CCT7, CD109, CD160, CD247, CD320, CD38, CD40, CD58, CD63, CD7, CD96, CDC123, CDC20, CDC25A, CDC25B, CDC25C, CDC37L1, CDC45, CDC50A, CDC5L, CDC6, CDC7, CDC73, CDCA2, CDCA3, CDCA4, CDCA5, CDCA7, CDCA8, CDIN1, CDK1, CDK2, CDK2AP2, CDK4, CDK5, CDK9, CDKL1, CDKN1A, CDKN2A, CDKN2C, CDKN2D, CDKN3, CDS2, CDT1, CEBPG, CENPA, CENPC, CENPE, CENPF, CENPH, CENPK, CENPL, CENPM, CENPN, CENPO, CENPP, CENPU, CENPW, CEP104, CEP131, CEP152, CEP55, CEP57, CEP76, CEP85L, CEP89, CERCAM, CERS2, CES2, CETN2, CETN3, CFAP20, CFAP410, CFAP418, CFAP96, CFL1, CGGBP1, CHAC2, CHAF1A, CHAF1B, CHCHD1, CHCHD2, CHCHD4, CHCHD5, CHEK1, CHIC2, CHMP1B, CHMP2A, CHMP5, CHPF, CHST10, CHST11, CHST12, CHST2, CHTF18, CHTOP, CIAO1, CIAO2A, CINP, CIP2A, CIRSR, CISD1, CISD2, CIT, CIZ1, CKAP2L, CKB, CKS1B, CKS2, CLCN3, CLEC11A, CLIC1, CLIC3, CLK1, CLK3, CLPB, CLPP, CLPX, CLSPN, CLSTN1, CLTA, CLYBL, CMC1, CMC2, CMSS1, CMTR2, CNIH1, CNNM3, CNOT10, CNOT9, CNPY3, CNPY4, CNTLN, COA3, COA7, COG6, COLGALT1, COMMD4, COMMD5, COMMD7, COMMD9, COMTD1, COPE, COPRS, COPS3, COPS5, COPS6, COPS7A, COPZ1, COPZ2, COQ3, COQ4, COQ5, COQ8A, COQ9, COX14, COX4I1, COX5A, COX6A1, COX6C, COX7B, COXFA4, CPSF4, CPT1A, CRAT, CRCP, CREB3, CREBZF, CRELD2, CRIP1, CRTC3, CSNK1A1, CST7, CSTF2, CTBP2, CTDSPL2, CTNNAL1, CTPS1, CTSC, CTSW, CTU1, CUEDC2, CUL5, CUTC, CWC22, CXXC5, CYB5A, CYB5B, CYB5D2, CYBA, CYBRD1, CYC1, CYCS, CYP2R1, CYRIA, CYTIP, CZIB, DAAM1, DAB2, DAD1, DALRD3, DAP, DAPK3, DBF4, DBI, DBT, DCAF13, DCAF16, DCAF17, DCP2, DCPS, DCTN2, DCTN3, DCTN5, DCTPP1, DCXR, DDB2, DDIT4, DDRGK1, DDX11, DDX19B, DDX28, DDX39A, DDX41, DDX46, DDX52, DDX55, DECR1, DEF8, DEK, DENND2B, DENND2D, DEPDC5, DERL1, DESI2, DGCR2, DGCR6L, DGKQ, DGUOK, DHDDS, DHFR, DHFR2, DHRS3, DHRS7, DHX9, DIAPH1, DIAPH3, DISP1, DIXDC1, DKC1, DLAT, DLG3, DLGAP5, DNAAF5, DNAJA1, DNAJB6, DNAJC1, DNAJC21, DNAJC8, DNAJC9, DNASE2, DNMT1, DNPEP, DNTTIP1, DOCK7, DONSON, DPCD, DPH2, DPH6, DPM1, DPM2, DPP3, DPP8, DPY19L1, DPY19L4, DPY30, DRAP1, DRG1, DRG2, DSCC1, DSN1, DTD1, DTL, DTNBP1, DTX2, DTX3L, DTYMK, DUS1L, DUSP2, DUSP23, DUSP7, DUT, DVL3, DYNC1LI1, DYNC2I2, DYNLL1, DYNLRB1, DYNLT1, DYRK4, E2F1, E2F6, E2F7, E2F8, EAF1, EBNA1BP2, EBP, ECHS1, ECI1, ECI2, ECM2, ECT2, EDF1, EFHD2, EFL1, EFNA4, EFR3A, EHBP1, EI24, EID1, EID2, EIF1AX, EIF1B, EIF2S3, EIF3F, EIF3H, EIF3I, EIF4B, EIF4EBP1, EIF5, EIF5A, EIF6, ELF2, ELOC, ELOF1, ELP3, ELP5, ELP6, EMC2, EMC3, EMC4, EME1, EMG1, EML2, ENDOD1, ENKD1, ENO1, ENOSF1, ENOX2, EOMES, EPM2A, EPM2AIP1, ERAL1, ERBB2, ERCC1, ERFE, ERG28, ERGIC2, ERGIC3, ERH, ERI1, ERI3, ERO1A, ERP29, ERP44, ESCO2, ESD, ESPL1, ESS2, ETFA, EVA1C, EXO1, EXO5, EXOC5, EXOG, EXOSC1, EXOSC2, EXOSC3, EXOSC5, EXOSC7, EXOSC8, EXOSC9, EXT2, EXTL2, EZH2, F2R, F8A1, FABP5, FADS1, FADS2, FAF2, FAH, FAIM, FAM111A, FAM111B, FAM133B, FAM149B1, FAM161A, FAM174C, FAM185A, FAM20B, FAM227B, FAM32A, FAM43A, FAM50A, FAM50B, FAM76A, FANCA, FANCB, FANCD2, FANCG, FANCI, FANCL, FARSA, FARSB, FASLG, FASTKD2, FBF1, FBL, FBXO28, FBXO3, FBXO30, FBXO33, FBXO34, FBXO4, FBXO45, FBXO5, FBXO7, FBXW7, FCER1G, FCGR3A, FCRL6, FCRLB, FDPS, FEN1, FGFBP2, FGFBP3, FHIT, FHL2, FIBP, FKBP14, FKBP3, FKRP, FLVCR1, FMR1, FN3KRP, FNDC10, FNIP1, FNIP2, FOXD2, FOXJ2, FOXM1, FSAF1, FUBP3, FUCA1, FUCA2, FUNDC2, FUZ, FXYD5, G2E3, G3BP2, GAB3, GABARAPL2, GADD45A, GADD45GIP1, GALC, GALNT10, GALNT12, GAMT, GAPDH, GATA3, GATAD2A, GATB, GBA1, GBP1, GCLM, GDE1, GDPGP1, GEMIN6, GET3, GFER, GFPT1, GGCT, GGH, GGNBP2, GID8, GIMAP7, GINM1, GINS1, GINS2, GINS3, GINS4, GK5, GLCCI1, GLIPR1, GLIPR2, GLMN, GLOD4, GLRX, GLRX3, GLRX5, GLT8D1, GMFB, GMFG, GMNN, GMPPA, GMPPB, GMPS, GNAS, GNG2, GNGT2, GNLY, GNPTAB, GNPTG, GOLGA7, GOLGA8O, GOLM1, GOT1, GPATCH2L, GPN1, GPN2, GPN3, GPR19, GPRIN3, GPX4, GRHPR, GRIK4, GRIPAP1, GRPEL1, GSK3A, GSTP1, GSTZ1, GTF2A1, GTF2A2, GTF2B, GTF2H1, GTF2H3, GTF2IRD2B, GTF3A, GTF3C5, GTF3C6, GTPBP8, GTSE1, GUK1, GUSB, GZMA, GZMB, GZMH, GZMM, H1-2, H1-4, H1-5, H2AC17, H2AC20, H2AJ, H2AX, H2AZ1, H2AZ2, H2BC12, H2BC15, H3-3A, H3C1, H3C2, H4C3, H4C5, H4C9, HACD3, HACL2, HADH, HAGH, HAPSTR1, HARS1, HAT1, HAUS1, HAUS2, HAUS4, HAUS5, HAUS6, HBS1L, HCCS, HCFC1R1, HDAC6, HDAC7, HDDC2, HDGF, HDGFL3, HDHD5, HEG1, HELLS, HERC5, HES6, HIKESHI, HILPDA, HINT1, HIPK2, HIRIP3, HJURP, HLA-C, HMGA1, HMGB1, HMGB2, HMGCL, HMGN1, HMGN2, HMGN3, HMGN5, HMGXB4, HMMR, HNRNPA1, HNRNPA1L2, HNRNPAB, HNRNPD, HNRNPF, HNRNPH1, HNRNPH3, HNRNPR, HOPX, HPF1, HPRT1, HROB, HSCB, HSD17B10, HSDL1, HSDL2, HSF5, HSH2D, HSP90AA1, HSPA14, HSPBP1, HSPD1, HTRA2, HUS1, HYAL3, HYLS1, IAH1, IBA57, ICA1L, ICAM2, ID2, IDH2, IDH3G, IER3IP1, IER5, IFI16, IFI35, IFITM1, IFNG, IFT122, IFT20, IFT22, IFT25, IFT52, IGFBP7, IGSF8, IKBIP, IL12RB1, IL12RB2, IL17RC, IL21R, ILF2, ILKAP, IMMP1L, IMP3, IMP4, IMPA2, IMPDH2, INAFM1, ING2, ING3, INIP, INO80C, INPP1, INPP5K, INTS14, IP6K2, IPO7, IPO9, IRAK1BP1, IRAK4, IREB2, ISCU, ISG15, ISG20, ISOC1, ISOC2, ITGAE, ITGB1BP1, ITGB3BP, ITM2A, ITPA, IWS1, JAK1, JOSD1, JPT1, JRK, KANK1, KANK2, KAT7, KAT8, KATNAL1, KCTD10, KDELR1, KDELR2, KDM2B, KDM3A, KDM4A, KDM6A, KEAP1, KGD4, KHDC1, KHDRBS1, KIAA0040, KIAA0232, KIAA1328, KIF11, KIF13B, KIF14, KIF18A, KIF18B, KIF20A, KIF20B, KIF22, KIF23, KIF24, KIF2C, KIF4A, KIFBP, KIFC3, KIR2DL5B, KLF3, KLHDC1, KLHDC3, KLHDC4, KLHL21, KLRB1, KLRC1, KLRC2, KLRC3, KLRD1, KLRF1, KLRK1, KMT5C, KNL1, KNOP1, KNSTRN, KNTC1, KPNA2, KPNA3, KRABD4, KRT10, KRTCAP2, KYAT3, L2HGDH, L3MBTL1, LAGE3, LAMTOR2, LANCL2, LAPTM4B, LARS2, LAS1L, LAX1, LCMT1, LCOR, LCORL, LDHA, LEMD2, LEO1, LGALS1, LGALS9B, LIG1, LIM2, LIN52, LIN54, LIN7C, LLGL1, LLPH, LMAN1, LMAN2, LMCD1, LMNB1, LMNB2, LPAR5, LRCH3, LRIG1, LRP8, LRPAP1, LRR1, LRRC59, LRRCC1, LSG1, LSM3, LSM4, LSM5, LSM6, LTBP4, LTN1, LUZP1, LXN, LYAR, LYRM1, LYRM2, LYRM4, LYSMD1, LZTFL1, MACROH2A1, MAD1L1, MAD2L1, MAD2L2, MAGEF1, MAGEH1, MAGOH, MAGOHB, MAGT1, MAN1A2, MANBAL, MAP9, MAST2, MASTL, MATK, MBD5, MCM10, MCM2, MCM3, MCM4, MCM5, MCM6, MCM7, MCUB, MDGA1, MDH1, MDH2, MEA1, MECR, MED27, MED28, MED30, MELK, MELTF, MESD, MESP1, METRN, METTL22, METTL25B, METTL26, METTL2B, METTL5, METTL8, MEX3C, MFAP3, MFF, MGAT4A, MGME1, MGMT, MIEN1, MIF4GD, MIS18A, MIX23, MKI67, MLC1, MLX, MMAB, MMS22L, MND1, MOCS2, MOSPD3, MPC1, MPC2, MPDU1, MPG, MPHOSPH6, MPHOSPH9, MPST, MPV17, MRE11, MRFAP1, MRPL10, MRPL11, MRPL12, MRPL13, MRPL14, MRPL15, MRPL16, MRPL17, MRPL18, MRPL2, MRPL23, MRPL27, MRPL28, MRPL32, MRPL33, MRPL34, MRPL35, MRPL36, MRPL37, MRPL39, MRPL40, MRPL41, MRPL44, MRPL48, MRPL50, MRPL51, MRPL54, MRPL55, MRPL57, MRPL58, MRPS11, MRPS14, MRPS15, MRPS16, MRPS17, MRPS18A, MRPS2, MRPS21, MRPS23, MRPS26, MRPS27, MRPS31, MRPS33, MRPS34, MRPS6, MRPS7, MRPS9, MRRF, MSANTD3, MSRB2, MT-ATP6, MT-CO1, MT-CO2, MT-CO3, MT-CYB, MT2A, MTERF2, MTF2, MTFR2, MTHFD2, MTIF3, MTMR9, MTRFR, MTSS1, MTURN, MTX1, MUTYH, MVD, MVK, MXRA7, MYBL2, MYCBP, MYDGF, MYG1, MYL12A, MYL12B, MYL6B, MZT2A, NAA10, NAA20, NAA40, NABP2, NACA, NADSYN1, NAF1, NANP, NAP1L1, NAPG, NASP, NAXD, NAXE, NBDY, NBEAL1, NCALD, NCAM1, NCAPD2, NCAPD3, NCAPG2, NCAPH, NCAPH2, NCBP2AS2, NCEH1, NCSTN, NDC80, NDUFA12, NDUFA8, NDUFAB1, NDUFAF2, NDUFAF3, NDUFAF4, NDUFAF6, NDUFAF7, NDUFAF8, NDUFB10, NDUFB11, NDUFB6, NDUFB7, NDUFB9, NDUFS2, NDUFS3, NDUFS4, NDUFS5, NDUFS6, NDUFS8, NDUFV1, NECAB1, NEDD1, NEIL3, NEK2, NEMF, NEMP1, NEMP2, NENF, NF2, NFIC, NFKBIA, NFU1, NFX1, NGDN, NGLY1, NHERF1, NHLRC3, NHP2, NIPSNAP3A, NIT1, NKG7, NME4, NME6, NMUR1, NOB1, NOL10, NOL7, NOLC1, NOP14, NOP16, NOP56, NOP58, NOPCHAP1, NPIPB15, NPLOC4, NPM1, NPM3, NPRL2, NR2C2AP, NRAS, NRBP2, NREP, NRSN2, NSD2, NSD3, NSL1, NSMCE1, NSMCE2, NSUN3, NT5DC2, NT5M, NTMT1, NTPCR, NUBP1, NUBP2, NUCB2, NUCKS1, NUCLEOLIN, NUDC, NUDT1, NUDT14, NUDT15, NUDT18, NUDT19, NUDT2, NUDT21, NUDT22, NUDT5, NUDT8, NUF2, NUFIP1, NUP155, NUP43, NUP50, NUP58, NUSAP1, NUTF2, NVL, NXT1, OARD1, OCIAD2, ODF2L, OGFOD3, OGG1, OIP5, OLA1, OPA3, ORC1, ORC6, OSBPL3, OSER1, OSGEP, OSTC, OTUD7B, OTULINL, OXA1L, P2RX4, P3H1, P4HB, P4HTM, PA2G4, PAAF1, PABIR3, PACRGL, PAFAH1B3, PAGR1, PAICS, PANK2, PAOX, PAQR4, PARK7, PARL, PARP2, PASK, PAXX, PBDC1, PBK, PCBD2, PCCB, PCGF1, PCGF5, PCLAF, PCMT1, PCMTD2, PCNA, PCNT, PCNX2, PCYOX1, PCYOX1L, PDCD6, PDCL, PDE12, PDE4D, PDE6B, PDE6D, PDIA3, PDIA4, PDIA6, PDK2, PDK3, PDLIM1, PDRG1, PDS5B, PDXP, PECR, PEF1, PEMT, PEX13, PFAS, PFDN1, PFDN2, PFKM, PFN1, PGAM1, PGAM5, PGD, PGK1, PGM1, PGM3, PGP, PGRMC2, PHAX, PHB1, PHB2, PHF10, PHF19, PHF20, PHF5A, PHF7, PHGDH, PHLPP2, PHPT1, PHTF1, PHYH, PHYHD1, PIGB, PIGC, PIGH, PIGQ, PIGS, PIGU, PIGX, PIH1D1, PIK3R3, PIMREG, PIN1, PIP4K2C, PISD, PITHD1, PITPNA, PITPNC1, PKMYT1, PKNOX1, PLA2G12A, PLAAT3, PLAAT4, PLEKHA1, PLEKHG3, PLEKHJ1, PLIN3, PLK1, PLRG1, PLSCR1, PMM1, PMVK, PNKD, PNP, POC1A, POC5, POFUT4, POGLUT3, POLA1, POLD1, POLD2, POLDIP2, POLDIP3, POLE, POLE2, POLE3, POLH, POLQ, POLR1C, POLR1E, POLR1G, POLR2B, POLR2D, POLR2E, POLR2F, POLR2G, POLR2H, POLR2K, POLR3A, POLR3K, POM121C, POMC, POMGNT2, POMK, POMP, POP1, POP4, POP5, POP7, PPA1, PPA2, PPCDC, PPIA, PPIB, PPIE, PPIG, PPIH, PPIL2, PPIL4, PPM1G, PPM1L, PPOX, PPP1CA, PPP1R13B, PPP1R16B, PPP1R7, PPP2CB, PPP2R2B, PPP4C, PPP5C, PRDX1, PRDX2, PRDX3, PRDX5, PRDX6, PRELID1, PRF1, PRIM1, PRKAG1, PRKX, PRMT1, PRMT5, PRPF4, PRPF8, PRPS1, PRPS2, PRR11, PRR5, PRR5L, PRR7, PRSS21, PRSS23, PRSS57, PRXL2A, PRXL2C, PSIP1, PSMA3, PSMA4, PSMA5, PSMA6, PSMA7, PSMB1, PSMB10, PSMB2, PSMB4, PSMB5, PSMB6, PSMB7, PSMC1, PSMC3, PSMC5, PSMD10, PSMD11, PSMD12, PSMD14, PSMD2, PSMD4, PSMD7, PSMD8, PSME3IP1, PSME4, PSMF1, PSMG1, PSMG2, PSMG3, PSPC1, PSRC1, PTAR1, PTCD2, PTMA, PTPDC1, PTPN1, PTPN11, PTPN4, PTPRA, PTRH2, PTS, PTTG1, PUF60, PUS10, PWP1, PXK, PXMP2, PYURF, QTGAL, QTMAN, RAB11A, RAB27B, RAB29, RAB33A, RAB40B, RAB4A, RAB5IF, RAB8B, RAB9A, RABIF, RABL6, RAC1, RAC2, RAD51AP1, RAD51C, RAD51D, RAE1, RALA, RALY, RAMAC, RAMP1, RAN, RANBP1, RANGAP1, RAP1GDS1, RAP2B, RASSF1, RASSF7, RAVER2, RBBP4, RBBP6, RBBP7, RBBP8, RBFA, RBM23, RBM28, RBM42, RBM8A, RBX1, RCC1, RCE1, RCN1, RDH10, RDH11, RECK, RECQL4, REEP4, REV1, RFC1, RFC2, RFC3, RFC4, RFESD, RFXANK, RGS16, RGS3, RGS9, RHBDD2, RHEB, RHNO1, RHOC, RIC8A, RIF1, RIMOC1, RIOX1, RIPOR1, RIPOR3, RITA1, RMI2, RMP64, RNASEH2B, RNASEH2C, RNF113A, RNF141, RNF144A, RNF157, RNF168, RNF25, RNPS1, RORA, RPA1, RPA2, RPA3, RPAIN, RPF1, RPL14, RPL21, RPL26L1, RPL39L, RPL6, RPL7, RPL7A, RPLP0, RPN1, RPN2, RPP25, RPP25L, RPP30, RPS19BP1, RPS4X, RPSA, RPUSD3, RRAS2, RRM2, RRP36, RRP7A, RRP8, RSRC1, RSU1, RTCB, RTKN, RTL10, RTL6, RTP4, RTRAF, RUNDC1, RUNX3, RUVBL1, RWDD2B, RWDD4, S100A10, S1PR5, SAAL1, SAC3D1, SAE1, SAMD3, SAMM50, SAP18, SAP30BP, SAR1A, SAR1B, SART1, SART3, SBK1, SCAMP2, SCAND1, SCCPDH, SCD, SCD5, SCO1, SDE2, SDF2, SDF2L1, SDHAF1, SDHAF3, SDHB, SDHC, SEC11A, SEC11C, SEC13, SEC22A, SEC22B, SECISBP2, SECISBP2L, SELENOK, SELENOS, SELENOW, SEMA4C, SEPHS2, SEPTIN7, SEPTIN9, SERBP1, SERHL2, SERP1, SERPINB6, SERTAD1, SERTAD3, SET, SETD9, SF3B5, SF3B6, SFMBT1, SFMBT2, SFR1, SFT2D1, SFXN4, SGF29, SGMS1, SGO1, SGO2, SGSM1, SH2D1A, SH2D1B, SH2D2A, SHARPIN, SHCBP1, SHISA5, SHMT1, SHQ1, SIAE, SIGIRR, SIGMAR1, SIK1, SIN3A, SIRAL2, SIVA1, SKA2, SKA3, SKIC8, SLA2, SLBP, SLC12A2, SLC16A4, SLC1A4, SLC23A1, SLC25A1, SLC25A10, SLC25A11, SLC25A14, SLC25A17, SLC25A19, SLC25A22, SLC25A25, SLC25A3, SLC25A35, SLC25A39, SLC25A4, SLC25A5, SLC29A1, SLC2A8, SLC30A4, SLC30A9, SLC35B4, SLC35D4, SLC35E3, SLC38A2, SLC38A5, SLC39A3, SLC41A3, SLC44A5, SLC4A4, SLC4A8, SLC50A1, SLC68A1, SLC9A1, SLF1, SLFN11, SLFN13, SLX4IP, SMAD1, SMARCA2, SMARCA4, SMARCC1, SMARCD2, SMC1A, SMC1B, SMC2, SMC3, SMC4, SMC5, SMG6, SMG9, SMIM12, SMIM13, SMIM19, SMIM29, SMPD1, SMPD4, SMS, SMYD2, SMYD4, SNAPC5, SNAPIN, SNCA, SNRNP25, SNRPB, SNRPC, SNRPD1, SNRPD2, SNRPD3, SNRPE, SNRPF, SNRPG, SNTB2, SNU13, SNX4, SOD1, SPAG16, SPAG5, SPAG7, SPATA7, SPC24, SPCS1, SPCS2, SPDYA, SPDYE21, SPDYE2B, SPHK1, SPHK2, SPINDOC, SPN, SPON2, SPOP, SPTSSA, SRA1, SREK1, SREK1IP1, SRI, SRM, SRP14, SRPK2, SRSF10, SRSF3, SRSF4, SRSF7, SS18L2, SSBP1, SSBP2, SSBP3, SSNA1, SSR4, SSRP1, SSU72, ST6GALNAC6, ST7, ST8SIA6, STAG1, STAM2, STARD3NL, STEEP1, STIL, STK24, STK32C, STK39, STMN1, STMP1, STOML2, STOX1, STRN3, STX8, STYXL1, SUB1, SUCLG1, SUGT1, SUMF1, SUMO1, SUMO2, SUMO3, SUSD1, SUV39H1, SUV39H2, SVBP, SVIP, SWI5, SYF2, SYNCRIP, SYNGR1, SYNJ2, SYS1, TACC3, TACO1, TAF12, TAF1B, TAF1D, TALDO1, TANC2, TBC1D14, TBC1D15, TBC1D24, TBC1D7, TBCA, TBCB, TBCC, TBPL1, TBX21, TBXAS1, TCAF1, TCEAL1, TCEAL3, TCEAL9, TCF19, TCFL5, TCHP, TCP1, TCP11L1, TECR, TEDC1, TEDC2, TENT4B, TENT5A, TESC, TEX264, TEX30, TFAM, TFB1M, TFDP2, TFR2, TGFB1I1, TGFBR3, TGS1, THAP5, THAP7, THOC1, THOC3, THOC5, THOC6, THOC7, THRAP3, THUMPD1, THYN1, TIMELESS, TIMM10B, TIMM17A, TIMM17B, TIMM23, TIMM29, TIMM8B, TIMM9, TIMMDC1, TIPE1, TIPE2, TIPIN, TK1, TLCD3A, TM2D2, TMA7, TMCO1, TMED1, TMED4, TMED9, TMEM106C, TMEM107, TMEM11, TMEM116, TMEM126A, TMEM140, TMEM14A, TMEM14B, TMEM179B, TMEM18, TMEM184B, TMEM185B, TMEM191B, TMEM192, TMEM204, TMEM205, TMEM208, TMEM214, TMEM216, TMEM218, TMEM219, TMEM223, TMEM238, TMEM263, TMEM41A, TMEM42, TMEM50A, TMEM59, TMEM69, TMEM70, TMEM80, TMEM9, TMEM94, TMEM97, TMIGD2, TMPO, TMSB15A, TMSB4X, TMX1, TMX4, TNFAIP1, TNFRSF18, TNIK, TNPO2, TOE1, TOGARAM2, TONSL, TOP2A, TOPBP1, TOPORS, TOR1AIP2, TOR2A, TP53, TP53I13, TP53INP2, TP53RK, TPGS2, TPI1, TPM1, TPRKB, TPST2, TPX2, TRA2B, TRAF2, TRAIP, TRAPPC12, TRAPPC2B, TRAPPC2L, TRAPPC6B, TRAPPC9, TRIAP1, TRIB3, TRIM13, TRIM33, TRIM34, TRIM35, TRIM59, TRIR, TRMT10C, TRMT6, TRMU, TRNAU1AP, TROAP, TSC2, TSEN15, TSLIG1, TSLIG3A, TSN, TSPAN2, TSPAN5, TSPYL4, TSR3, TST, TSTD1, TTC16, TTC22, TTC32, TTC38, TTC5, TTF2, TTI2, TTK, TTLL1, TTLL5, TUBA1A, TUBA1B, TUBA1C, TUBA4A, TUBB4B, TUBG1, TUBGCP3, TXK, TXLNG, TXN, TXNDC15, TXNDC17, TXNL1, TXNL4A, TYMS, TYW3, U2AF1, UAP1, UBA5, UBAC1, UBAC2, UBASH3B, UBB, UBE2C, UBE2D2, UBE2E3, UBE2F, UBE2J2, UBE2L3, UBE2L6, UBE2S, UBE2T, UBE2W, UBL5, UBL7, UBLCP1, UBXN2A, UBXN4, UCK1, UCKL1, UEVLD, UFC1, UFD1, UHRF1, UNG, UPF3B, UPP1, UQCC2, UQCC4, UQCRC1, UQCRFS1, UQCRH, UQCRHL, UROD, UROS, USP1, USP16, USP21, USP22, USP31, USPL1, UTP11, UTP23, VAMP5, VANGL1, VAV1, VCPIP1, VDAC1, VDAC2, VDAC3, VGLL4, VKORC1L1, VMA22, VPS25, VPS26B, VPS29, VPS33B, VPS35L, VPS36, VRK1, WASHC2A, WBP4, WDR13, WDR41, WDR54, WDR62, WDR76, WDR81, WDR90, WEE1, WIPI1, WRAP53, WSB2, WWOX, XAB2, XCL1, XCL2, XPA, XPO4, XRCC2, XRCC5, XYLB, YAE1, YAF2, YARS1, YARS2, YEATS4, YES1, YIF1B, YIPF1, YIPF2, YIPF3, YJU2B, YKT6, YPEL1, YRDC, YWHAH, YY1, ZBED11, ZBTB17, ZBTB25, ZC3H15, ZC3H8, ZC3HAV1, ZC4H2, ZCCHC3, ZCCHC9, ZCRB1, ZDHHC21, ZDHHC3, ZFAND2B, ZFPL1, ZFX, ZFYVE21, ZFYVE28, ZGRF1, ZIK1, ZKSCAN5, ZMAT5, ZMYM5, ZMYND19, ZNF107, ZNF12, ZNF121, ZNF133, ZNF148, ZNF18, ZNF195, ZNF221, ZNF250, ZNF254, ZNF257, ZNF275, ZNF296, ZNF3, ZNF32, ZNF354B, ZNF367, ZNF395, ZNF398, ZNF417, ZNF43, ZNF461, ZNF519, ZNF530, ZNF563, ZNF587, ZNF599, ZNF618, ZNF627, ZNF667, ZNF677, ZNF684, ZNF689, ZNF691, ZNF696, ZNF70, ZNF706, ZNF714, ZNF718, ZNF789, ZNF79, ZNF835, ZNF841, ZNF91, ZNF93, ZNG1B, ZNHIT1, ZRSR2, ZSCAN29, ZSWIM7, ZUP1, ZWILCH, ZWINT
Column: NIHMS1624031-supplement-1624031_Supp_Tab4.xlsx-Cluster_42_SS2-Proliferating_NK_T
Caption: SCN7A and glutamate receptor GRIA1 suggest alveolar fibroblasts are excitable cells with glutamatergic input (**Supplementary Table 4**)

Paper: PMC7704697 (part 23 of 30)
